Paper: PMC7892614
Gene lists read by software from the paper's tables and supplementary files (Rummagene). Names were converted to human gene symbols, whatever the organism studied; row order is not kept.

Column: Data_Sheet_1.docx-1-Gene
Caption: The study design is shown in **Supplementary Figure 1**  Click here for additional data file
Genes (23): RAG2, NRAS, TAL1, EZH2, FBXW7, KRAS, NOTCH1, MLLT3, ABL1, PHF6, LMO2, PTPN2, LEF1, NF1, MTAP, LMO1, CDKN2A, PTEN, MYB, CASP8AP2, CDKN2B, SUZ12, NUP214

Column: Data_Sheet_1.docx-5-Gene
Caption: The study design is shown in **Supplementary Figure 1**  Click here for additional data file
Genes (5): NOTCH1, KRAS, NRAS, PTEN, FBXW7
